Gene lists read by software from the paper's tables and supplementary files (Rummagene). Names were converted to human gene symbols, whatever the organism studied; row order is not kept.

Genes (20): CACNA1G, PRDM2, SFRP2, DLC1, RPRM, SFRP5, DCC, PTGS2, MRPL28, CDH1, SOCS3, PGR, CASP8, GSTP1, RASSF2, RASSF1, PYCARD, SFRP1, APC, RUNX3
Column: v1.xml-Table_2-Unnamed_0

Paper: PMC3693074
